Paper: PMC5075177
Source: Rummagene, which extracts columns of genes from supplementary tables. Genes are given as human symbols even where the study used another organism, and not in the table's order.

Column: 13229_2016_103_MOESM4_ESM.xlsx-Sheet1-Gene
Genes (460): ABAT, ABCA7, ACY1, ADA, ADAMTS18, ADCY5, ADNP, ADORA2A, ADORA3, ADRB2, AFF2, AFF4, AGAP1, AGBL4, AGMO, AGTR2, ALDH1A3, AMPD1, AMT, ANK2, ANK3, ANKRD11, ANXA1, AP1S2, APBA2, APC, APH1A, AR, ARHGAP15, ARID1B, ARNT2, ASH1L, ASMT, ASTN2, ASXL3, ATP10A, ATP2B2, ATRX, AUTS2, AVPR1A, BAIAP2, BCKDK, BCL11A, BICDL1, BIN1, BRCA2, C4B, CA6, CACNA1D, CACNA1G, CACNA1H, CACNA1I, CACNA2D3, CACNB2, CADM1, CADPS2, CAMK4, CAPRIN1, CC2D1A, CD38, CD99L2, CDC42BPB, CDH10, CDH11, CDH22, CDH9, CDKN1B, CELF6, CEP290, CEP41, CHD2, CHD8, CHST5, CIB2, CIMAP1D, CLTCL1, CNR1, CNTN3, CNTN4, CNTN5, CNTN6, CNTNAP2, CNTNAP3, CNTNAP4, CNTNAP5, COP1, CREBBP, CSMD1, CTCF, CTNNA3, CTNNB1, CTTNBP2, CUL3, CXCR3, CYFIP1, CYP11B1, DAPP1, DCTN5, DCX, DDC, DDX53, DEAF1, DEPDC5, DIAPH3, DIP2A, DISC1, DLGAP2, DLX1, DLX2, DLX6, DNER, DOCK10, DOCK4, DOLK, DPYD, DRD1, DRD2, DRD3, DSCAM, DST, DYRK1A, EFR3A, EHMT1, EIF4E, EML1, EN2, EP300, EP400, EPHB2, EPHB6, ERG, ESR1, ESR2, ESRRB, ETFB, EXT1, F13A1, FABP5, FABP7, FAM135B, FAN1, FAT1, FBXO33, FBXO40, FER, FEZF2, FGA, FOXP1, FOXP2, FRK, FRMPD4, GABRA3, GABRA4, GABRB1, GABRB3, GABRQ, GALNT13, GALNT14, GAS2, GIGYF1, GLO1, GLRA2, GNA14, GNAS, GNB1L, GOLM2, GPD2, GPHN, GPR139, GPR37, GPX1, GRID1, GRID2, GRIK2, GRIN2A, GRIN2B, GRIP1, GRM1, GRM5, GRM8, GRPR, GSN, GSTM1, GTF2I, GUCY1A2, HDAC6, HERC2, HLA-A, HLA-DRB1, HMGN1, HNRNPH2, HOMER1, HRAS, HS3ST5, HSD11B1, HTR1B, HTR2A, HTR3A, HTR3C, HTR7, HUWE1, ICA1, IL1R2, IL1RAPL1, IL1RAPL2, IMMP2L, INPP1, ITGA4, ITGB3, JARID2, JMJD1C, KANK1, KATNAL2, KCND2, KCNJ2, KCNMA1, KCNQ2, KCNQ3, KDM5B, KDM5C, KDM6B, KIAA1586, KIF5C, KLC2, KMT2C, KMT2E, KMT5B, LAMA1, LAMB1, LAMC3, LIN7B, LMX1B, LRFN5, LRP2, LRRC1, LZTS2, MACROD2, MAGEL2, MAOA, MAPK3, MARK1, MBD1, MBD3, MBD4, MBD5, MBD6, MCPH1, MDGA2, MED12, MED13L, MEF2C, MET, MIB1, MRTFB, MTF1, MTHFR, MYO16, MYO1A, MYO9B, MYT1L, NAA15, NCKAP1, NCKAP5L, NDUFA5, NEFL, NELL1, NFIA, NIPA1, NLGN1, NLGN3, NLGN4X, NOS1AP, NOS2, NPAS2, NR3C2, NRCAM, NRP2, NRXN1, NRXN2, NRXN3, NSMCE3, NTNG1, NTRK1, NTRK3, OPHN1, OR1C1, OTX1, OXTR, PAH, PARD3B, PATJ, PAX5, PCDH15, PCDHA1, PCDHA10, PCDHA11, PCDHA12, PCDHA13, PCDHA2, PCDHA3, PCDHA4, PCDHA5, PCDHA6, PCDHA7, PCDHA8, PCDHA9, PCDHAC1, PCDHAC2, PCDHGA11, PDE1C, PDE4B, PDZD4, PECR, PER1, PEX7, PHF2, PHF8, PIK3CG, PIK3R2, PITX1, PLAUR, PLCD1, POGZ, POMGNT1, PON1, PPP1R1B, PPP1R3F, PRICKLE1, PRICKLE2, PRKCB, PRKN, PRODH, PRSS38, PRUNE2, PSMD10, PTCHD1, PTEN, PTGS2, PTPRC, RAB11FIP5, RAB39B, RAPGEF4, RASSF5, RBFOX1, RBM8A, RBMS3, REEP3, RELN, RGS7, RHOXF1, RIMS1, RIMS3, RNPS1, ROBO1, RPL10, RPS6KA3, SAE1, SATB2, SBF1, SCN2A, SCN8A, SDC2, SDK1, SEMA5A, SERPINE1, SETBP1, SETD2, SETD5, SETDB1, SETDB2, SEZ6L2, SGSM3, SH3KBP1, SHANK1, SHANK2, SHANK3, SLC1A1, SLC22A15, SLC25A12, SLC25A27, SLC29A4, SLC30A5, SLC35A3, SLC38A10, SLC39A11, SLC6A3, SLC6A4, SLC6A8, SLC9A9, SLIT3, SMG6, SND1, SNRPN, SNTG2, SOD1, SPAST, ST7, ST8SIA2, STK39, STX1A, STXBP1, STXBP5, SYN1, SYN2, SYNE1, SYNGAP1, SYT17, TAF1C, TAF1L, TBL1X, TBL1XR1, TBR1, TBX1, TCF20, TCF7L2, TDO2, TGM3, THBS1, TLK2, TM4SF20, TMLHE, TNRC6B, TOP1, TOP3B, TPH2, TPO, TRIM33, TRIO, TRIP12, TRPC6, TSPAN7, TSPOAP1, TTN, TUBGCP5, UBE2H, UBE3B, UBE3C, UBR7, UPF2, USP9Y, VASH1, VIL1, VIP, WAC, WDFY3, WNT1, WNT2, XIRP1, XPO1, YEATS2, YTHDC2, YWHAE, ZBTB16, ZBTB20, ZMYND11, ZNF18, ZNF385B, ZNF713, ZNF804A, ZNF827
